Gene lists read by software from the paper's tables and supplementary files (Rummagene). Names were converted to human gene symbols, whatever the organism studied; row order is not kept.

Genes (5): BCL2A1 ELANE G0S2 GAPDH PADI4
Column: Supplementary_Data2.pdf-1-Target

Paper: PMC12030921
